Paper: PMC6997493
Source: Rummagene, which extracts columns of genes from supplementary tables. Genes are given as human symbols even where the study used another organism, and not in the table's order.

Column: mmc1.docx-2-Abbreviation
Genes (12): CHI3L1, DKK1, ENO2, GDF15, HGF, KITLG, MIF, SPP1, TNFRSF11B, TNFSF10, TNFSF12, WFDC2

Column: mmc1.docx-12-Proteins_name
Genes (7): CHI3L1, ENO2, GDF15, HGF, SPP1, TNFRSF11B, TNFSF10

Column: mmc1.docx-16-Variables_in_the_Equation
Genes (5): CHI3L1, ENO2, GDF15, SPP1, TNFRSF11B
